Paper: PMC7131892 (part 221 of 222)
Gene lists read by software from the paper's tables and supplementary files (Rummagene). Names were converted to human gene symbols, whatever the organism studied; row order is not kept.

Column: NIHMS1554664-supplement-Sup_DataSet_6.xlsx-GO_Astro_ALS-Unnamed_204
Genes (23): ATL3, B3GALT6, CBFA2T3, CHRNB3, DLG4, ETFBKMT, FZD5, GCH1, GDF9, HYAL3, LYN, MFGE8, PTPN12, RAB1B, RRS1, SEPHS2, SERPINF2, SHISA5, SIN3A, SOD1, SSBP2, TGFA, VAMP2

Column: NIHMS1554664-supplement-Sup_DataSet_6.xlsx-GO_Astro_ALS-Unnamed_205
Genes (23): ANGPTL3, ARSK, B3GNT4, CALR, CDC42EP1, CHRNA6, CYP8B1, DCTN2, EPOR, GRIN2B, HGS, INAVA, NPNT, PGLS, PRKAA1, PYGO2, RDH16, SHH, SLC26A6, TRPM2, UNC45A, ZEB2, ZNF300

Column: NIHMS1554664-supplement-Sup_DataSet_6.xlsx-GO_Astro_ALS-Unnamed_206
Genes (22): APP, B3GNT5, DHTKD1, ETFA, FUT5, GPX8, HCLS1, HIPK1, HMX3, INO80E, IQGAP1, KL, LGALS9, NR6A1, PROK2, RAC2, RIMS2, SERPINF1, SHISA9, SLC26A7, SLC30A8, ZPBP2

Column: NIHMS1554664-supplement-Sup_DataSet_6.xlsx-GO_Astro_ALS-Unnamed_207
Genes (21): ADORA1, AKT1, CACNA1B, CDH13, CLDN4, CRYBA2, CYP1A2, DFFB, EPHB2, ERAP1, FLNC, FUT2, GPER1, HMGA2, KDM6B, KPNA2, MAP2K1, POMT1, PRKAG1, SEC24C, TRDN

Column: NIHMS1554664-supplement-Sup_DataSet_6.xlsx-GO_Astro_ALS-Unnamed_208
Genes (21): AP3S1, ARHGAP22, CHD3, DLG4, DYNC2H1, ERAP2, GAS6, GCNT4, HTR3B, IHH, KCNC2, MCL1, MSGN1, MTOR, NTS, RGS14, RPS2, SESN2, SHMT2, TGFBR2, WDR93

Column: NIHMS1554664-supplement-Sup_DataSet_6.xlsx-GO_Astro_ALS-Unnamed_209
Genes (21): ADI1, ARNT, CSNK1D, DDO, FBP2, GPR183, GRIK4, MUC20, NFRKB, NRXN1, PALLD, PCNA, PLSCR3, POU4F2, PTTG1IP, SHH, STXBP4, TGFBR2, TSHB, UCN, UQCRC2

Column: NIHMS1554664-supplement-Sup_DataSet_6.xlsx-GO_Astro_ALS-Unnamed_210
Genes (21): AJUBA, B3GNT8, BMPR2, COL1A2, CRABP1, IFT122, JUNB, MCFD2, MGAT1, NDUFB10, NGF, P2RY1, PLSCR1, PRKD1, PYCR1, S100A7, SH3GL1, SPDYA, TESMIN, TMC2, VENTX

Column: NIHMS1554664-supplement-Sup_DataSet_6.xlsx-GO_Astro_ALS-Unnamed_211
Genes (21): ABAT, BLOC1S3, CASP9, CNN1, ENC1, FLI1, FSHR, G6PC1, GRP, LIPC, MAN1B1, NCOR1, NDST2, PARP1, PRKCD, PSG5, PSMB6, RHO, SCN2B, SCRIB, STING1

Column: NIHMS1554664-supplement-Sup_DataSet_6.xlsx-GO_Astro_ALS-Unnamed_212
Genes (21): ACSM5, ALOX5AP, BPTF, DRD1, DUSP7, EMP2, EPHA2, FAT4, FBN1, JPH2, MC4R, NECTIN2, PAWR, PFKL, PKHD1, POU4F1, PYCR2, SELENOS, SPX, TENT2, TRAPPC5

Column: NIHMS1554664-supplement-Sup_DataSet_6.xlsx-GO_Astro_ALS-Unnamed_213
Genes (21): AFDN, ALDH1A3, CARTPT, CAVIN3, CEBPB, CITED2, ENOSF1, FXYD4, HSP90B1, KPNA7, MAPK15, MRAP2, MYO18A, NECTIN4, PSG3, RHOB, SCG5, SIRT3, SLC41A1, ST8SIA3, ZIC1

Column: NIHMS1554664-supplement-Sup_DataSet_6.xlsx-GO_Astro_ALS-Unnamed_214
Genes (21): ACTN4, AKT1, B2M, CGA, CGN, COPS9, DPY19L2, EIF2S1, ENTPD5, FANCD2, GPM6A, HCN1, NKX3-1, NPAP1, NR4A2, PDGFD, PER2, PSG1, RICTOR, SPTSSB, TRAPPC6B

Column: NIHMS1554664-supplement-Sup_DataSet_6.xlsx-GO_Astro_ALS-Unnamed_215
Genes (21): ADAM15, AP2A1, ARL6IP5, ARPC1B, FEZF2, FPR2, GALNT11, HTT, ITPR1, KPNA4, LACRT, LOXL2, MIDN, PPIB, PRDM16, PRKAA1, PSG2, RARG, SHH, TLR3, VPS33B

Column: NIHMS1554664-supplement-Sup_DataSet_6.xlsx-GO_Astro_ALS-Unnamed_216
Genes (21): CACNA2D4, CCNB1, ENHO, FGG, GABPA, GDF11, INPP5K, KAT5, MPI, NF2, OGDHL, OSR2, PAK4, PDIA3, PHETA1, PHLDB2, PSG11, SEPTIN5, SH3BGRL3, SNCA, SYK

Column: NIHMS1554664-supplement-Sup_DataSet_6.xlsx-GO_Astro_ALS-Unnamed_217
Genes (21): AGT, AKAP12, CACNA1C, CCNA2, CERCAM, COQ3, CPLX1, DCTN1, DPY19L3, EIF2A, FGA, KLF10, MYO5A, PDE2A, PRKACG, PSG4, RELA, SDHC, TMED9, TSHB, TTC8

Column: NIHMS1554664-supplement-Sup_DataSet_6.xlsx-GO_Astro_ALS-Unnamed_218
Genes (20): AKR1C4, AP3M1, ARNT, BATF, CAP1, COL3A1, DPM3, EGFR, FABP9, FGB, IRS1, KCNA6, LDHA, LILRB4, PLA2G4B, PPP1R3D, RET, SFRP2, SMARCC1, WNT10A

Column: NIHMS1554664-supplement-Sup_DataSet_6.xlsx-GO_Astro_ALS-Unnamed_219
Genes (20): ANGPTL3, ANO4, B3GNT3, BRMS1, CHP1, ETS1, FBN1, FRS2, GPNMB, IL12A, MALRD1, P2RY1, P2RY6, PKLR, PLSCR5, PXDNL, RAB11B, RPL27, SSBP3, TENM2

Column: NIHMS1554664-supplement-Sup_DataSet_6.xlsx-GO_Astro_ALS-Unnamed_220
Genes (20): ARHGAP18, CHI3L1, COL4A3, DEGS1, ERG, FRS2, GET4, GREM1, IL6, KCNE1, KCNJ1, MCRS1, NAPRT, NLGN2, P2RX4, PPFIA1, PRKN, PTEN, SMAD2, TECRL

Column: NIHMS1554664-supplement-Sup_DataSet_6.xlsx-GO_Astro_ALS-Unnamed_221
Genes (19): CCL11, CD36, CHIT1, CREB3L1, EGFR, FUT7, GABRA2, GH2, HACD2, LRRK2, MYRIP, NKX3-1, PCSK9, PIP5K1C, RUVBL1, SIGMAR1, SNCA, TMEM204, TUB

Column: NIHMS1554664-supplement-Sup_DataSet_6.xlsx-GO_Astro_ALS-Unnamed_222
Genes (19): ACSM4, ALAD, APOD, BLOC1S4, CDK4, CHST13, COL22A1, CSH1, ELK4, GPRC5B, KCNE4, KL, NDUFS6, RASGRP1, SERPINA6, SH3GLB2, SMAD3, SWI5, TNS4

Column: NIHMS1554664-supplement-Sup_DataSet_6.xlsx-GO_Astro_ALS-Unnamed_223
Genes (19): AKR1C3, C1QTNF2, CCL19, CRK, FADS3, FKRP, FLOT2, GRID2, IL10, IMPA1, KCNMB4, KISS1, MSRB2, PCLO, RRM1, RUNX1, SDC2, TENM4, UBE2U

Column: NIHMS1554664-supplement-Sup_DataSet_6.xlsx-GO_Astro_ALS-Unnamed_224
Genes (19): CHIA, CHRNA9, CHST15, CRTAP, CTNNB1, DCTN4, FERMT3, HMGCLL1, IL36G, IPO4, KCNK13, MAGI2, MDM2, MIF, NOD2, PAWR, PKNOX1, SCGB1A1, SYT9

Column: NIHMS1554664-supplement-Sup_DataSet_6.xlsx-GO_Astro_ALS-Unnamed_225
Genes (19): AIRE, BLOC1S5, CD300A, EGLN1, EXT1, GRIA4, HOGA1, IL1RN, JUN, KIF5B, LDHA, MPRIP, MTFR2, MZB1, NLRP6, PLCB3, PTF1A, RGPD4, SESN3

Column: NIHMS1554664-supplement-Sup_DataSet_6.xlsx-GO_Astro_ALS-Unnamed_226
Genes (19): ALDOA, AMACR, BACE2, CDH2, CLN3, CRYGA, GJA1, IL36A, IL6, IL6ST, KPNA5, KRAS, MDH2, MISO1, MLST8, RPS3, SDR16C5, TNP2, ZBTB7B

Column: NIHMS1554664-supplement-Sup_DataSet_6.xlsx-GO_Astro_ALS-Unnamed_227
Genes (19): BEND3, CATSPER3, CD226, CHRNA7, CLIC4, DECR2, FASTKD4, GPR27, IER2, IL36RN, KLB, LRRK2, MAP4K2, MMP3, NIPSNAP2, RRAS2, SRC, TMEM43, TRAK1

Column: NIHMS1554664-supplement-Sup_DataSet_6.xlsx-GO_Astro_ALS-Unnamed_228
Genes (18): ADAM9, ANK3, BLOC1S3, FOXH1, FOXO1, IL10, IL36B, NDUFB9, NUMB, PDGFD, PLCB1, PTPN2, RPF2, SCN3A, SDS, SUZ12, TRH, ZEB2

Column: NIHMS1554664-supplement-Sup_DataSet_6.xlsx-GO_Astro_ALS-Unnamed_229
Genes (18): ALG12, BFSP2, BLOC1S2, COL24A1, IKZF3, IL38, JAGN1, JUN, KCNJ16, MAP2K1, RCC1, SLC7A11, SURF1, TOPORS, TWF1, TXN, UGT2B28, YWHAQ

Column: NIHMS1554664-supplement-Sup_DataSet_6.xlsx-GO_Astro_ALS-Unnamed_230
Genes (17): ADAM8, ADRB2, CCN3, CD2AP, CHD7, CRB1, FER, FGG, GALNT9, GMEB1, H2AC25, KLF4, MCOLN2, PPP1R1A, PTGES2, PTPN11, TRAPPC4

Column: NIHMS1554664-supplement-Sup_DataSet_6.xlsx-GO_Astro_ALS-Unnamed_231
Genes (18): ADAM17, APTX, B3GALT5, B4GALNT1, CACNA2D1, COL8A2, DSC2, DYNC1H1, FGA, FGB, IL33, IPO9, MAP3K2, NFIA, NRXN1, PDK1, SATB1, SLC25A25

Column: NIHMS1554664-supplement-Sup_DataSet_6.xlsx-GO_Astro_ALS-Unnamed_232
Genes (18): ALDOA, C2CD2L, CCL21, CDK1, CHST5, COL8A2, DSG3, DST, JPH3, LAMB2, LMX1A, NR4A2, NUDT14, OXTR, PLCB1, RANBP17, SERPINA1, TFAP2A

Column: NIHMS1554664-supplement-Sup_DataSet_6.xlsx-GO_Astro_ALS-Unnamed_233
Genes (18): ADCY5, ADIPOQ, ATF3, BAG3, DLAT, DSG1, HTT, IFNA21, IPO7, MTA1, NPL, PANX3, PLA2R1, RARG, RIPK1, SCG2, ST6GALNAC3, UBB

Column: NIHMS1554664-supplement-Sup_DataSet_6.xlsx-GO_Astro_ALS-Unnamed_234
Genes (18): CHST12, CNEP1R1, DSC3, F2R, IL18BP, IMPACT, LAMB2, MSTN, MYO5A, NDUFC2, PIEZO2, PLA2G1B, REL, RUVBL2, SP3, STAT5B, UBE2G2, UTRN

Column: NIHMS1554664-supplement-Sup_DataSet_6.xlsx-GO_Astro_ALS-Unnamed_235
Genes (18): AOAH, C1QTNF1, CAST, CCL13, CES3, DSC1, EP400, FGF5, FPR1, GGH, GRIA1, ME3, MUC6, MYO1C, NEUROD1, NUP62, PPARGC1B, PTPRM

Column: NIHMS1554664-supplement-Sup_DataSet_6.xlsx-GO_Astro_ALS-Unnamed_236
Genes (18): ALK, APC, ARL2, CES2, CSF1R, DNM3, FGF2, FZD4, GALNT17, MAPK13, MSX1, PTPRD, QDPR, SETD3, SLC26A2, ST6GALNAC4, TRPC6, UCP2

Column: NIHMS1554664-supplement-Sup_DataSet_6.xlsx-GO_Astro_ALS-Unnamed_237
Genes (18): ANXA1, CABP4, CALM1, CXCL9, DAG1, ELF3, GAS6, H2AC20, HS6ST3, HSD11B2, INSR, NCKIPSD, PRKCA, RBPMS, SLC24A2, SLC25A4, SLC2A8, THBS1

Column: NIHMS1554664-supplement-Sup_DataSet_6.xlsx-GO_Astro_ALS-Unnamed_238
Genes (18): ADAMTS5, ALDOB, ATP5F1A, EGF, FOXC2, H2AC21, KHK, KLF15, LPAR3, MCU, MMP14, MUC1, PHB2, SOX11, TES, TIPE3, UNC13B, VCPIP1

Column: NIHMS1554664-supplement-Sup_DataSet_6.xlsx-GO_Astro_ALS-Unnamed_239
Genes (18): AHI1, ALDH1B1, CYP1B1, F5, FOXE1, FZD1, HEYL, INHBE, IQGAP3, IRX5, KCNMA1, LARP1, MUC1, PNPLA2, POM121L12, POMK, PRNP, PTH

Column: NIHMS1554664-supplement-Sup_DataSet_6.xlsx-GO_Astro_ALS-Unnamed_240
Genes (18): ANXA7, CLDN17, EXOC3L1, FAM20C, FANCC, FLNB, HAND2, MALT1, NPFF, NRG1, PFKM, PINX1, SLC37A4, SLC51B, SOX11, SP1, SYT15, ZFP36L1

Column: NIHMS1554664-supplement-Sup_DataSet_6.xlsx-GO_Astro_ALS-Unnamed_241
Genes (18): ADAMTSL1, ATIC, CREBRF, CYP11B2, DCTN1, FFAR4, FGF7, INS, ITPKA, KCNS2, LMO7, MMP14, MORF4L1, MOS, NCF1, PID1, POFUT2, SIX5

Column: NIHMS1554664-supplement-Sup_DataSet_6.xlsx-GO_Astro_ALS-Unnamed_242
Genes (17): ANKRD28, C1QL4, CACNA2D3, CARF, CCL19, CCNB2, CMTM3, ENTPD5, IKZF1, JUN, KHK, LCP1, POGLUT3, PPP1R15B, PTPN11, SDHAF4, TBX20

Column: NIHMS1554664-supplement-Sup_DataSet_6.xlsx-GO_Astro_ALS-Unnamed_243
Genes (17): AMBN, BACE2, CMTM2, FMNL2, GCNT1, KCNJ6, LHCGR, NDUFS2, NECTIN3, NEUROD6, OXSR1, PPP1R3A, RXRA, SLC40A1, SPRY4, SYT3, TNS3

Column: NIHMS1554664-supplement-Sup_DataSet_6.xlsx-GO_Astro_ALS-Unnamed_244
Genes (17): ATP13A2, ATP5PF, CALR, CHP1, CPLX3, FOXD3, HNRNPD, IMPDH2, KCNJ15, MAFA, MAP3K11, NCK1, OSGIN1, PLA2G2A, RAC1, SLC3A1, SOX17

Column: NIHMS1554664-supplement-Sup_DataSet_6.xlsx-GO_Astro_ALS-Unnamed_245
Genes (17): ACSS1, ADCYAP1, ALKAL2, CIB2, CYGB, HCAR2, MAF, MCRS1, PKD1L1, RAD21, RBP4, SAA1, SEC31A, TET3, VAMP2, VWA1, WASF2

Column: NIHMS1554664-supplement-Sup_DataSet_6.xlsx-GO_Astro_ALS-Unnamed_246
Genes (17): ABAT, AK9, B3GLCT, CD1D, CSPG4, F2, FJX1, GYPC, H3-5, HMGB1, MDH1B, MINK1, NKX6-3, PDCD6, PRKAA2, TOMM40L, TRPC3

Column: NIHMS1554664-supplement-Sup_DataSet_6.xlsx-GO_Astro_ALS-Unnamed_247
Genes (16): ARSJ, BMP8A, DOC2B, H2AX, HNRNPK, IDH1, KCNE2, NIBAN2, OXA1L, PPP3CA, PTPN1, SECTM1, SELENON, SLC17A8, TAGLN2, TLR6

Column: NIHMS1554664-supplement-Sup_DataSet_6.xlsx-GO_Astro_ALS-Unnamed_248
Genes (16): ANKZF1, APP, ARPC5L, ATOH7, CLIC6, EGF, F11R, FAM3B, FUT4, HKDC1, LEP, MTTP, OTX2, PENK, SLC30A10, SLX4

Column: NIHMS1554664-supplement-Sup_DataSet_6.xlsx-GO_Astro_ALS-Unnamed_249
Genes (16): ADRA2C, ALKAL1, COL18A1, FABP1, GJD2, H1-0, HK1, IL19, LAD1, MAN2A2, PDX1, SOHLH1, TH, TLN1, TPH2, TRAF6

Column: NIHMS1554664-supplement-Sup_DataSet_6.xlsx-GO_Astro_ALS-Unnamed_250
Genes (16): ALDH1A3, CBLC, CCDC66, CHRNA7, CHRNB2, FBLN5, GAS6, ITGB2, NCR1, PHKG2, POFUT4, SALL2, SDCBP, SORD, SRC, UCN

Column: NIHMS1554664-supplement-Sup_DataSet_6.xlsx-GO_Astro_ALS-Unnamed_251
Genes (16): ADAMTS13, ANO10, C5AR1, CACNG8, COX6A2, GCNT3, MAB21L1, MAN1A2, MAP3K19, MPHOSPH8, PLA2G6, PRKCD, SELENOF, SORD, TRIM29, ZNF143

Column: NIHMS1554664-supplement-Sup_DataSet_6.xlsx-GO_Astro_ALS-Unnamed_252
Genes (16): ARSI, CYP1A1, DGAT1, GFPT1, GPX8, JAML, MAB21L2, MUC20, NCF1, NCOA2, ORAI2, PDGFA, PROK1, RDX, TRRAP, ZSCAN21

Column: NIHMS1554664-supplement-Sup_DataSet_6.xlsx-GO_Astro_ALS-Unnamed_253
Genes (16): CASP3, CRYGB, CSF1, CYP1A2, GRIN2C, IPO4, ITGA5, KIF23, MAN2C1, MESP1, NDUFS2, OGA, RFX6, STYX, UBE2N, XCL1

Column: NIHMS1554664-supplement-Sup_DataSet_6.xlsx-GO_Astro_ALS-Unnamed_254
Genes (16): ADPGK, AQP5, B3GNT6, ERN1, IQGAP1, ITGA11, LIMK2, NCOR2, NOTUM, NTRK1, OXR1, RAB11B, ST8SIA2, STAT6, VCAM1, XCL2

Column: NIHMS1554664-supplement-Sup_DataSet_6.xlsx-GO_Astro_ALS-Unnamed_255
Genes (16): CA3, CADM3, CPNE2, DYNAP, HDAC2, HDGF, HK2, IRS2, PDIA2, PHB2, PMM2, RPLP1, SMAD3, TPCN2, TSKU, UBE2J1

Column: NIHMS1554664-supplement-Sup_DataSet_6.xlsx-GO_Astro_ALS-Unnamed_256
Genes (16): ADAM10, AKR1C1, ALDH4A1, BSND, CHST4, LEFTY2, MIF, MUC12, NPC1, P4HB, PDLIM5, PTPN11, SOX1, TCF4, TEF, TP53INP1

Column: NIHMS1554664-supplement-Sup_DataSet_6.xlsx-GO_Astro_ALS-Unnamed_257
Genes (16): ACTR2, ADH7, ARHGAP8, CNIH3, CRPPA, EIF4A3, F2R, LRRC38, MCMBP, NCOR1, NDUFV3, NUDT2, PBX3, RP1L1, S100A11, SRL

Column: NIHMS1554664-supplement-Sup_DataSet_6.xlsx-GO_Astro_ALS-Unnamed_258
Genes (16): ALDH1A3, CBX8, CIP2A, EME2, EPGN, G6PC3, HK3, ITGAV, LYN, MME, MUC5AC, PSIP1, RBPJ, SCNN1D, TOR3A, WNT9A

Column: NIHMS1554664-supplement-Sup_DataSet_6.xlsx-GO_Astro_ALS-Unnamed_259
Genes (15): BACE1, BDH1, CLTC, DIO3, FXN, GAS6, GDF7, H4C16, KCNT2, OST4, PTF1A, SLITRK6, SOD1, TMOD3, YWHAZ

Column: NIHMS1554664-supplement-Sup_DataSet_6.xlsx-GO_Astro_ALS-Unnamed_260
Genes (15): ALG11, ARHGAP24, BAZ1A, COX7A1, FOXI1, IMPA2, IQGAP3, JAM3, KCNJ9, MELK, MYO5A, THNSL2, TRDN, TRPM2, WT1

Column: NIHMS1554664-supplement-Sup_DataSet_6.xlsx-GO_Astro_ALS-Unnamed_261
Genes (15): ADH4, ADRA2C, APP, COL4A1, FBN1, FDXR, GALNT4, IRF2, LDB1, LRRC52, PMAIP1, RXRA, SCARB2, UCN2, WRN

Column: NIHMS1554664-supplement-Sup_DataSet_6.xlsx-GO_Astro_ALS-Unnamed_262
Genes (15): ACOX1, AKT1, AMTN, CACNA1E, EFNA5, GBX2, IGFBP4, ILK, KCNF1, MBL2, NF2, POC1B-GALNT4, SFRP2, SHROOM3, SOX18

Column: NIHMS1554664-supplement-Sup_DataSet_6.xlsx-GO_Astro_ALS-Unnamed_263
Genes (14): AKR1C4, COL14A1, E2F4, FOXE3, GJB2, KCNJ3, MAPK11, PARVG, PDGFC, PFKL, PRKAA2, SLC6A3, STAT3, YWHAB

Column: NIHMS1554664-supplement-Sup_DataSet_6.xlsx-GO_Astro_ALS-Unnamed_264
Genes (14): ADCY10, AKR7A3, ATF5, CRHBP, DPF3, FAM3D, GABRG1, GOLGA2, MITF, PDE6G, PGGHG, PIANP, PRDX3, WNT7B

Column: NIHMS1554664-supplement-Sup_DataSet_6.xlsx-GO_Astro_ALS-Unnamed_265
Genes (14): COL25A1, COL4A1, DHRS3, GABRB1, GIT2, IGF2, KCNH1, NTF3, SCRT2, SELENOT, SIK1, TSC1, TSLP, ZEB2

Column: NIHMS1554664-supplement-Sup_DataSet_6.xlsx-GO_Astro_ALS-Unnamed_266
Genes (14): AGL, AKT1, COL27A1, CXCL14, DDO, EEF2, GRIK3, GSX1, H2AJ, IFT140, NRG3, S100A8, STOX1, TCHP

Column: NIHMS1554664-supplement-Sup_DataSet_6.xlsx-GO_Astro_ALS-Unnamed_267
Genes (14): EVPL, HAAO, HSD3B1, IL9, IQGAP1, KCNC2, ONECUT1, OTOP1, PKLR, PRR5, SERPINA1, SLC2A5, TRNP1, WNT7B

Column: NIHMS1554664-supplement-Sup_DataSet_6.xlsx-GO_Astro_ALS-Unnamed_268
Genes (14): ACTA1, BACC1, BAG5, COLQ, GJB7, IL27, KLF13, PDHA2, PGD, SLC3A2, TDRD7, TGFB1I1, VIP, ZFP91

Column: NIHMS1554664-supplement-Sup_DataSet_6.xlsx-GO_Astro_ALS-Unnamed_269
Genes (13): ARMC5, CGB8, CRYBA4, GRIK2, HOXD4, ITPKB, MAPK7, NCAPG2, PDGFA, SBK2, SUCLG1, VASN, WDTC1

Column: NIHMS1554664-supplement-Sup_DataSet_6.xlsx-GO_Astro_ALS-Unnamed_270
Genes (13): CALHM4, COL13A1, CPLX3, FOS, GFRAL, GNRH1, GYG1, HDAC2, KIFC3, PARP1, RORC, SEPTIN2, STAT6

Column: NIHMS1554664-supplement-Sup_DataSet_6.xlsx-GO_Astro_ALS-Unnamed_271
Genes (13): AKR1B15, ARNT, CDH13, COL3A1, CRH, ENDOG, ERO1A, HCN1, NF1, RHOB, SMAD1, UCN, WNT7B

Column: NIHMS1554664-supplement-Sup_DataSet_6.xlsx-GO_Astro_ALS-Unnamed_272
Genes (13): CALM2, CER1, CRK, DIO3, F5, KCNK5, NDUFAF2, NPNT, PKLR, PRKAR1B, RPS2, SP7, UGT1A9

Column: NIHMS1554664-supplement-Sup_DataSet_6.xlsx-GO_Astro_ALS-Unnamed_273
Genes (13): CNGA3, COLGALT2, GALM, IFNA5, LPO, LRRK2, NDUFS4, PDPK1, SIX2, STEAP1, STXBP6, TOPORS, UGT1A1

Column: NIHMS1554664-supplement-Sup_DataSet_6.xlsx-GO_Astro_ALS-Unnamed_274
Genes (13): CES1, CLTC, COL4A3, CXCL17, GPX4, HES5, IFNA16, JUNB, KCNV1, SPAG16, ST6GAL2, UGT1A8, UQCRQ

Column: NIHMS1554664-supplement-Sup_DataSet_6.xlsx-GO_Astro_ALS-Unnamed_275
Genes (12): ABHD10, AXL, COL5A2, HMGB1, IFNK, NEUROD2, PCBP1, PGAM2, RD3, TBCD, TMC1, TRPC1

Column: NIHMS1554664-supplement-Sup_DataSet_6.xlsx-GO_Astro_ALS-Unnamed_276
Genes (13): ADM, CAMTA1, COL15A1, DGKQ, DLL1, EEF2, EIF2B5, FASN, GRB7, PHKG1, PTPN1, TRPV6, UGT1A7

Column: NIHMS1554664-supplement-Sup_DataSet_6.xlsx-GO_Astro_ALS-Unnamed_277
Genes (12): AQP7, COL28A1, COX6C, FOXD1, GPHA2, KRT1, NHLH1, NLGN1, OPA1, SNCA, SRC, WTIP

Column: NIHMS1554664-supplement-Sup_DataSet_6.xlsx-GO_Astro_ALS-Unnamed_278
Genes (13): AQP3, ARHGEF15, C5AR1, CAMK2D, CDC42EP2, CEBPB, FXN, LYN, NLGN2, PPIP5K2, PRDX2, RPS11, TXNDC5

Column: NIHMS1554664-supplement-Sup_DataSet_6.xlsx-GO_Astro_ALS-Unnamed_279
Genes (13): BGLAP, C1QTNF2, CCNA2, CTNNB1, DOC2B, FBP1, GJB2, ITGB1, MAP3K5, RORB, RPL13A, SMAGP, ZBTB35

Column: NIHMS1554664-supplement-Sup_DataSet_6.xlsx-GO_Astro_ALS-Unnamed_280
Genes (12): ARNT2, CRHBP, CTF1, EPHA2, GJE1, IGFBP3, INS, KIF5B, LPAR1, NDUFB6, SCARA3, TMEM63C

Column: NIHMS1554664-supplement-Sup_DataSet_6.xlsx-GO_Astro_ALS-Unnamed_281
Genes (12): ACOX2, AQP7, CALR3, HSPG2, IFT54, LYPD1, MDH2, NTRK1, PAM, RSL1D1, VDAC2, ZNF24

Column: NIHMS1554664-supplement-Sup_DataSet_6.xlsx-GO_Astro_ALS-Unnamed_282
Genes (11): CACNB2, COPS8, CSGALNACT1, FGG, LYPD6B, PHACTR4, RELA, RPS8, SLC30A5, TXNDC2, VCP

Column: NIHMS1554664-supplement-Sup_DataSet_6.xlsx-GO_Astro_ALS-Unnamed_283
Genes (11): ADRA2A, ESRRA, FGB, GLRA1, HMGN1, IDNK, KCNC2, MTF2, RGS14, STK39, STOML2

Column: NIHMS1554664-supplement-Sup_DataSet_6.xlsx-GO_Astro_ALS-Unnamed_284
Genes (11): ATP5F1C, CRYGS, DCAF6, GABRB3, GBGT1, KCNMB1, LAMB2, MTOR, PDILT, STAT5B, VEGFC

Column: NIHMS1554664-supplement-Sup_DataSet_6.xlsx-GO_Astro_ALS-Unnamed_285
Genes (11): AVPR1A, CORO1B, EGFR, HOXB2, IL18, INPP5E, MAP3K3, NECTIN4, SCN3B, SIN3A, TENM3

Column: NIHMS1554664-supplement-Sup_DataSet_6.xlsx-GO_Astro_ALS-Unnamed_286
Genes (11): ADAM17, COX11, CUL5, EMP2, GNRH1, GPR37L1, MFRP, PRUNE1, PTPRM, RAX2, ST8SIA6

Column: NIHMS1554664-supplement-Sup_DataSet_6.xlsx-GO_Astro_ALS-Unnamed_287
Genes (11): CCL28, CHRFAM7A, CYB5A, FOS, FUOM, GLIS1, ITGA1, JUP, PIP5K1A, PRSS56, SIGMAR1

Column: NIHMS1554664-supplement-Sup_DataSet_6.xlsx-GO_Astro_ALS-Unnamed_288
Genes (11): ADAM15, ANG, CCS, CRYBB2, GLB1L2, GSN, HTR3A, IDH3A, MGMT, NPAS4, PTH

Column: NIHMS1554664-supplement-Sup_DataSet_6.xlsx-GO_Astro_ALS-Unnamed_289
Genes (10): ALAD, BMP3, CATSPER2, DDIT3, GPR37, KLC2, MC4R, S100A7, TKFC, UBA52

Column: NIHMS1554664-supplement-Sup_DataSet_6.xlsx-GO_Astro_ALS-Unnamed_290
Genes (10): ACSM1, ALDOA, ARF1, BMP6, CADM2, ERCC6, PDGFD, PROP1, PTGES, SCNN1G

Column: NIHMS1554664-supplement-Sup_DataSet_6.xlsx-GO_Astro_ALS-Unnamed_291
Genes (10): CACNG2, CKAP5, CMTM7, CRIPTO, DLAT, ETFDH, IGF2, RHOB, SCGB1A1, SMAD2

Column: NIHMS1554664-supplement-Sup_DataSet_6.xlsx-GO_Astro_ALS-Unnamed_292
Genes (10): ARHGAP1, ATP5MG, BCL2, FOSL1, FOXO1, LOXHD1, NPHP1, RPS3, UBE2V1, WNT3A

Column: NIHMS1554664-supplement-Sup_DataSet_6.xlsx-GO_Astro_ALS-Unnamed_293
Genes (10): ANGPTL7, DRD2, FBLN7, GPD1, INS, MLXIP, PTPN2, STIM1, UEVLD, WNT7A

Column: NIHMS1554664-supplement-Sup_DataSet_6.xlsx-GO_Astro_ALS-Unnamed_294
Genes (10): CACNB3, CXCL13, ETV4, EXT2, ITGB3, MMP3, NDUFV1, PKP4, PRNP, SFN

Column: NIHMS1554664-supplement-Sup_DataSet_6.xlsx-GO_Astro_ALS-Unnamed_295
Genes (9): AQP2, BAIAP2, CYCS, DLG2, FGF18, G6PC2, GH1, HOXD8, LIMD1

Column: NIHMS1554664-supplement-Sup_DataSet_6.xlsx-GO_Astro_ALS-Unnamed_296
Genes (10): ATP5PD, CCL19, CDK5R1, FOXC2, FOXO1, GDF6, PDK1, PHLDB2, STRADA, TTYH1

Column: NIHMS1554664-supplement-Sup_DataSet_6.xlsx-GO_Astro_ALS-Unnamed_297
Genes (10): ANK3, LPP, NODAL, OXSR1, PLEC, PTH, S1PR2, SDHAF2, SOX11, TRPV3

Column: NIHMS1554664-supplement-Sup_DataSet_6.xlsx-GO_Astro_ALS-Unnamed_298
Genes (9): BEST1, CALR, COA6, EPHA5, NR2C2, PFKM, QDPR, RELA, SST

Column: NIHMS1554664-supplement-Sup_DataSet_6.xlsx-GO_Astro_ALS-Unnamed_299
Genes (9): GHRL, GPD1L, KCNJ4, NHLH2, PDHB, PTH, PTPN11, RPS3A, ZNF622

Column: NIHMS1554664-supplement-Sup_DataSet_6.xlsx-GO_Astro_ALS-Unnamed_300
Genes (9): ARHGAP26, HOMER1, JUN, KCNV2, NRG1, PLK3, PUF60, RANBP2, STAT3

Column: NIHMS1554664-supplement-Sup_DataSet_6.xlsx-GO_Astro_ALS-Unnamed_301
Genes (9): G3BP1, IL34, MAF, NDUFS5, NET1, PAK2, RPIA, SCN11A, XRCC4

Column: NIHMS1554664-supplement-Sup_DataSet_6.xlsx-GO_Astro_ALS-Unnamed_302
Genes (9): ATP5ME, CCS, CHST9, CSRNP3, GNA12, KCNG4, MB21D2, NRG2, SLC30A6

Column: NIHMS1554664-supplement-Sup_DataSet_6.xlsx-GO_Astro_ALS-Unnamed_303
Genes (9): ARID3B, BMP6, EGFR, MSRB3, NCF1, PGM5, SCNN1B, SCRIB, UQCRFS1

Column: NIHMS1554664-supplement-Sup_DataSet_6.xlsx-GO_Astro_ALS-Unnamed_304
Genes (8): ALX1, IMPACT, IRS1, KCNAB1, PPP1R3A, RPL7, TIGIT, TLR6

Column: NIHMS1554664-supplement-Sup_DataSet_6.xlsx-GO_Astro_ALS-Unnamed_305
Genes (9): FGF17, GSN, IST1, KCNK9, MCTP1, PRELID1, SOX2, TTN, UGT2B4

Column: NIHMS1554664-supplement-Sup_DataSet_6.xlsx-GO_Astro_ALS-Unnamed_306
Genes (9): ANXA2, FUT6, KCNMA1, PGM2, PINK1, PLAG1, RPL7A, SCN9A, UCP3

Column: NIHMS1554664-supplement-Sup_DataSet_6.xlsx-GO_Astro_ALS-Unnamed_307
Genes (9): CLIC4, CREB3L2, CTNNA3, HKDC1, MAPK13, NOTCH1, UCP2, UGP2, WNT9B

Column: NIHMS1554664-supplement-Sup_DataSet_6.xlsx-GO_Astro_ALS-Unnamed_308
Genes (9): CDK1, CLIC3, FOSL1, HK1, MAFA, RSU1, SEPTIN9, SLC6A1, STC1

Column: NIHMS1554664-supplement-Sup_DataSet_6.xlsx-GO_Astro_ALS-Unnamed_309
Genes (9): CHRNA5, COX7B2, GIP, H1-10, KIT, MSRA, PARD3, PHKG2, SOX1

Column: NIHMS1554664-supplement-Sup_DataSet_6.xlsx-GO_Astro_ALS-Unnamed_310
Genes (9): AGRP, BRAF, GALK2, GPX2, KCNAB3, LIN7C, NKX2-5, PFKFB3, RAB11B

Column: NIHMS1554664-supplement-Sup_DataSet_6.xlsx-GO_Astro_ALS-Unnamed_311
Genes (9): BNIP3, CHRNB1, CNOT12, FIGLA, GHRL, NDUFA3, SELL, SLC30A2, ZFYVE28

Column: NIHMS1554664-supplement-Sup_DataSet_6.xlsx-GO_Astro_ALS-Unnamed_312
Genes (9): CAPN5, CNGB3, FANCC, FNDC5, HMGB1, MACC1, PAWR, PGK2, ST3GAL2

Column: NIHMS1554664-supplement-Sup_DataSet_6.xlsx-GO_Astro_ALS-Unnamed_313
Genes (9): ATOX1, CAVIN3, DENND5B, FCSK, NCF1, PAK1, PTPRT, SIX6, TFF1

Column: NIHMS1554664-supplement-Sup_DataSet_6.xlsx-GO_Astro_ALS-Unnamed_314
Genes (9): BRAF, INSR, JUN, POU3F2, PPP1R15B, PTPN1, RPS3, SLC26A5, TOR2A

Column: NIHMS1554664-supplement-Sup_DataSet_6.xlsx-GO_Astro_ALS-Unnamed_315
Genes (9): B4GALT5, DMTN, GAA, HYOU1, KCNS3, PRKRA, SHC1, SRC, WT1

Column: NIHMS1554664-supplement-Sup_DataSet_6.xlsx-GO_Astro_ALS-Unnamed_316
Genes (9): ESAM, FOXH1, GART, LRRC8E, NQO1, PGAM1, RFX6, SLC45A3, SND1

Column: NIHMS1554664-supplement-Sup_DataSet_6.xlsx-GO_Astro_ALS-Unnamed_317
Genes (9): ADIPOQ, ETFDH, GIP, KCNMB3, MAFF, MPP7, SCGB3A1, SPTAN1, USF1

Column: NIHMS1554664-supplement-Sup_DataSet_6.xlsx-GO_Astro_ALS-Unnamed_318
Genes (9): ATP13A2, B4GALT3, CYCS, HCRT, ITGB1, KCNG3, PENK, RPS26, SP1

Column: NIHMS1554664-supplement-Sup_DataSet_6.xlsx-GO_Astro_ALS-Unnamed_319
Genes (9): CALM3, CD226, CD2AP, GRIK1, PBX1, PYCR1, SHANK1, SYNJ1, TEFM

Column: NIHMS1554664-supplement-Sup_DataSet_6.xlsx-GO_Astro_ALS-Unnamed_320
Genes (9): ADPGK, BPGM, CXCL16, DIXDC1, MYBL1, RPL23A, SLC8A1, TFF1, TMEM37

Column: NIHMS1554664-supplement-Sup_DataSet_6.xlsx-GO_Astro_ALS-Unnamed_321
Genes (9): ADAMTS13, ADIPOR1, CTNND1, DLG5, FOXD2, KCNK3, PRKD1, SUCLG2, TNFSF13

Column: NIHMS1554664-supplement-Sup_DataSet_6.xlsx-GO_Astro_ALS-Unnamed_322
Genes (9): CYP11B1, FGF11, GIGYF2, HK2, KCND3, PPP1CA, TEAD1, TWF1, TXNRD2

Column: NIHMS1554664-supplement-Sup_DataSet_6.xlsx-GO_Astro_ALS-Unnamed_323
Genes (9): ADH6, ALOX15, FGF19, GNE, LRRC8C, MAGI1, MITF, NDUFA12, RACK1

Column: NIHMS1554664-supplement-Sup_DataSet_6.xlsx-GO_Astro_ALS-Unnamed_324
Genes (9): FRMD4A, GLRX, LRRC8D, MESP2, NDUFA6, PRKAA2, SNX2, TAL1, TFF3

Column: NIHMS1554664-supplement-Sup_DataSet_6.xlsx-GO_Astro_ALS-Unnamed_325
Genes (9): ADAM17, ANO5, HSF1, PEF1, PLSCR1, PPP1R3B, S1PR3, TFF1, WNT4

Column: NIHMS1554664-supplement-Sup_DataSet_6.xlsx-GO_Astro_ALS-Unnamed_326
Genes (9): BCL2, DST, EMP2, IL20, MTF1, RBM11, ST6GALNAC6, UQCRH, VCAM1

Column: NIHMS1554664-supplement-Sup_DataSet_6.xlsx-GO_Astro_ALS-Unnamed_327
Genes (9): AQP4, ARL14EP, CRTC2, IL24, LEP, PRKN, SLC30A7, TSPAN4, ZNF292

Column: NIHMS1554664-supplement-Sup_DataSet_6.xlsx-GO_Astro_ALS-Unnamed_328
Genes (9): HAAO, INHBB, LITAF, PDE12, PPME1, PTH1R, SLC9C1, SP1, TADA1

Column: NIHMS1554664-supplement-Sup_DataSet_6.xlsx-GO_Astro_ALS-Unnamed_329
Genes (9): BMP10, CLDN1, GJA1, GPX2, HK3, KCNK7, PAX5, PDIA2, TENM3

Column: NIHMS1554664-supplement-Sup_DataSet_6.xlsx-GO_Astro_ALS-Unnamed_330
Genes (9): ANKZF1, BNIP3, DAB2, KCNH6, KPNA4, PI4KA, TCF4, TGFA, YDJC

Column: NIHMS1554664-supplement-Sup_DataSet_6.xlsx-GO_Astro_ALS-Unnamed_331
Genes (9): AMDHD2, CD96, CHRNA9, COX8A, FABP1, LYN, MAFG, MAPT, NPPC

Column: NIHMS1554664-supplement-Sup_DataSet_6.xlsx-GO_Astro_ALS-Unnamed_332
Genes (9): ADORA1, BAP1, C12orf76, HBA2, ITGB3, NDUFV2, NEU3, TFDP1, THY1

Column: NIHMS1554664-supplement-Sup_DataSet_6.xlsx-GO_Astro_ALS-Unnamed_333
Genes (8): GLDC, LRP5, MTF1, PAX9, PGM5, PRKCD, RETNLB, SLC26A9

Column: NIHMS1554664-supplement-Sup_DataSet_6.xlsx-GO_Astro_ALS-Unnamed_334
Genes (8): CASP3, CATSPER1, CXCL3, ENAH, EPM2AIP1, FOXJ3, LRRK2, PRKAA2

Column: NIHMS1554664-supplement-Sup_DataSet_6.xlsx-GO_Astro_ALS-Unnamed_335
Genes (8): APOD, CHRNA7, COX5A, CXCL5, OMA1, RORB, SORBS2, TERT

Column: NIHMS1554664-supplement-Sup_DataSet_6.xlsx-GO_Astro_ALS-Unnamed_336
Genes (8): AKR1C3, B3GALT2, FAHD1, KCNE3, PPBP, RPL30, SHH, SOX18

Column: NIHMS1554664-supplement-Sup_DataSet_6.xlsx-GO_Astro_ALS-Unnamed_337
Genes (8): AGL, D2HGDH, HDAC2, MAFB, MMP14, ORAI3, PF4, PGAM2

Column: NIHMS1554664-supplement-Sup_DataSet_6.xlsx-GO_Astro_ALS-Unnamed_338
Genes (8): ADIPOQ, ARID3C, ATF3, CXCL1, FZD1, GRIN1, SDHAF3, SLC30A8

Column: NIHMS1554664-supplement-Sup_DataSet_6.xlsx-GO_Astro_ALS-Unnamed_339
Genes (8): DHTKD1, E2F4, MYO1E, PDHA2, SCN4B, TNFRSF11B, UCN, VKORC1L1

Column: NIHMS1554664-supplement-Sup_DataSet_6.xlsx-GO_Astro_ALS-Unnamed_340
Genes (8): ANO6, CSRP1, DAPK1, GNPDA2, HEYL, PHLDA2, SPIDR, ZGLP1

Column: NIHMS1554664-supplement-Sup_DataSet_6.xlsx-GO_Astro_ALS-Unnamed_341
Genes (8): ACTC1, ADA, EBF2, FXN, GLB1L, KCNA3, PRKAG1, PRKCD

Column: NIHMS1554664-supplement-Sup_DataSet_6.xlsx-GO_Astro_ALS-Unnamed_342
Genes (8): AIMP1, CEBPD, IDH2, KCNA2, SLC2A2, SRC, TRPV6, ZYX

Column: NIHMS1554664-supplement-Sup_DataSet_6.xlsx-GO_Astro_ALS-Unnamed_343
Genes (8): ETV5, FBP1, GYG1, IL15, KCNJ10, MAP3K5, SHMT2, SPTBN4

Column: NIHMS1554664-supplement-Sup_DataSet_6.xlsx-GO_Astro_ALS-Unnamed_344
Genes (8): AQP3, ATG7, CALHM5, CARTPT, CEBPA, GLRX5, RPL8, TKT

Column: NIHMS1554664-supplement-Sup_DataSet_6.xlsx-GO_Astro_ALS-Unnamed_345
Genes (8): FOXD1, HTR3C, IL3, ITGA5, NDST3, NDUFB1, PRDX3, PSAP

Column: NIHMS1554664-supplement-Sup_DataSet_6.xlsx-GO_Astro_ALS-Unnamed_346
Genes (8): AQP11, GDF9, HOXA10, NPY1R, PLPP3, SLC39A13, TXNRD3, UQCR10

Column: NIHMS1554664-supplement-Sup_DataSet_6.xlsx-GO_Astro_ALS-Unnamed_347
Genes (8): ERO1A, HOXB7, JAK1, KCNC2, KCNG2, PPP1R2, SHH, SLC35A1

Column: NIHMS1554664-supplement-Sup_DataSet_6.xlsx-GO_Astro_ALS-Unnamed_348
Genes (7): AVPR1A, FABP5, FBLIM1, KCNE1, MB, TNFRSF11B, TXNRD2

Column: NIHMS1554664-supplement-Sup_DataSet_6.xlsx-GO_Astro_ALS-Unnamed_349
Genes (7): APBB1, NDUFA12, NEXN, OSGIN2, PGAM2, PRF1, SZT2

Column: NIHMS1554664-supplement-Sup_DataSet_6.xlsx-GO_Astro_ALS-Unnamed_350
Genes (7): ARPC5, CDK5, CYB5A, IMMP2L, PHKG1, SLC26A11, TXNRD1

Column: NIHMS1554664-supplement-Sup_DataSet_6.xlsx-GO_Astro_ALS-Unnamed_351
Genes (7): CADM3, GPER1, IL25, KCNIP1, MAPK7, NDUFA6, TAT

Column: NIHMS1554664-supplement-Sup_DataSet_6.xlsx-GO_Astro_ALS-Unnamed_352
Genes (7): B2M, CMTM5, COXFA4L2, DDR2, KCNA4, MSRB1, MYORG

Column: NIHMS1554664-supplement-Sup_DataSet_6.xlsx-GO_Astro_ALS-Unnamed_353
Genes (7): CHP2, FBN1, FBP1, GABRG3, IRS2, NCSTN, ZNF277

Column: NIHMS1554664-supplement-Sup_DataSet_6.xlsx-GO_Astro_ALS-Unnamed_354
Genes (7): CAPN2, KCNJ14, NETO1, PGM2L1, PPP1CC, STAT6, TXNDC8

Column: NIHMS1554664-supplement-Sup_DataSet_6.xlsx-GO_Astro_ALS-Unnamed_355
Genes (7): CACNB4, ENDOG, HDGFL3, INPPL1, LYRM7, RACK1, XIRP2

Column: NIHMS1554664-supplement-Sup_DataSet_6.xlsx-GO_Astro_ALS-Unnamed_356
Genes (7): CHRFAM7A, CRK, CRYL1, ENTPD5, HBA1, KCNK4, PDLIM5

Column: NIHMS1554664-supplement-Sup_DataSet_6.xlsx-GO_Astro_ALS-Unnamed_357
Genes (7): CACNG2, GPX3, KCNB2, NHLRC1, NUDT5, S100A11, STIM1

Column: NIHMS1554664-supplement-Sup_DataSet_6.xlsx-GO_Astro_ALS-Unnamed_358
Genes (7): AQP2, ARPC2, COX8C, GREM1, GRID1, OTOGL, ZNF580

Column: NIHMS1554664-supplement-Sup_DataSet_6.xlsx-GO_Astro_ALS-Unnamed_359
Genes (7): ADH1A, AXL, ERCC6, IGF2, NFASC, OTOP3, SERPINA12

Column: NIHMS1554664-supplement-Sup_DataSet_6.xlsx-GO_Astro_ALS-Unnamed_360
Genes (7): CLASP2, DHFR, EEF2, ENO4, GJC1, GLB1L3, PSCA

Column: NIHMS1554664-supplement-Sup_DataSet_6.xlsx-GO_Astro_ALS-Unnamed_361
Genes (7): ADRB3, AQP1, CD320, COX11, OTOP2, PRDX2, RPL9

Column: NIHMS1554664-supplement-Sup_DataSet_6.xlsx-GO_Astro_ALS-Unnamed_362
Genes (7): COXFA4, CYB5A, DTYMK, GAS6, ITGA2, NME2, PNOC

Column: NIHMS1554664-supplement-Sup_DataSet_6.xlsx-GO_Astro_ALS-Unnamed_363
Genes (7): AHCYL1, BMP1, CALHM3, ETV5, MOGAT2, RPS14, STK40

Column: NIHMS1554664-supplement-Sup_DataSet_6.xlsx-GO_Astro_ALS-Unnamed_364
Genes (7): ADH7, ARL13B, DLC1, FNTA, GJD3, HBB, IDH3A

Column: NIHMS1554664-supplement-Sup_DataSet_6.xlsx-GO_Astro_ALS-Unnamed_365
Genes (7): ADH1B, CLIC4, GDNF, GRIN2A, LDHC, SELENOP, SLC4A2

Column: NIHMS1554664-supplement-Sup_DataSet_6.xlsx-GO_Astro_ALS-Unnamed_366
Genes (7): IL12A, INS, LDHAL6A, MT1E, OGDHL, SCN5A, YWHAZ

Column: NIHMS1554664-supplement-Sup_DataSet_6.xlsx-GO_Astro_ALS-Unnamed_367
Genes (6): ENHO, ENPP1, HNRNPK, LRRC55, NLGN1, UGT1A6

Column: NIHMS1554664-supplement-Sup_DataSet_6.xlsx-GO_Astro_ALS-Unnamed_368
Genes (6): ARF6, GPR37L1, IGF2, KCNH8, PCSK9, TXNRD3
